Gene lists read by software from the paper's tables and supplementary files (Rummagene). Names were converted to human gene symbols, whatever the organism studied; row order is not kept.

Genes (27): ARFGEF2 CIMAP3 EAPP GSG1 PAN2 RFX5 RNF2 SNX5 SPATA22 SPATA4 SPMIP9 VWF ZBTB38 ZKSCAN5 ZMYM2 ZNF17 ZNF200 ZNF214 ZNF23 ZNF251 ZNF302 ZNF350 ZNF420 ZNF438 ZNF561 ZNF622 ZNF83
Column: FEB4-8-1943.nxml--Name
Caption: To explore how ZNF**1**  List of potential ZNF121‐interacting proteins suggested by the yeast two‐hybrid screeningZNF23ZNF350ZNF420RNF2ZBTB38ZNF198ZNF200ZNF438ARFGEF2PAN2VWFRFX5EAPPSNX5ZNF622ZNF214ZNF17ZNF251ZNF302ZNF83ZNF561ZKSCAN5PIFOSPATA22SPATA4GSG1TSC21

Paper: PMC6275281
